Paper: PMC6710736
Source: Rummagene, which extracts columns of genes from supplementary tables. Genes are given as human symbols even where the study used another organism, and not in the table's order.

Column: OMCL2019-9273056.nxml--TLR_gene
Caption: subfamily members. The associations of cytokines and chemokines with TB susceptibility are summarized in **Table 3**  Association of cytokines, chemokines, and susceptibility to TBIFN-γIL-10IL-12IL-6IL-18IL-22TNFRSF1BCCL2CCL5
Genes (5): TLR1, TLR2, TLR4, TLR8, TLR9

Column: OMCL2019-9273056.nxml--Cytokine_species
Genes (7): CCL2, CCL5, IL10, IL18, IL22, IL6, TNFRSF1B
